Gene lists read by software from the paper's tables and supplementary files (Rummagene). Names were converted to human gene symbols, whatever the organism studied; row order is not kept.

Genes (100): AFF3 AGO2 APC ARID1B ARID2 AXIN1 BAP1 BCOR BRCA1 BRCA2 BRD4 CACNA1D CANT1 CIC CIITA COL2A1 CUL3 CYLD CYP17A1 CYSLTR2 DICER1 DROSHA EIF1AX EP300 EPAS1 ERBB4 ERC1 ERCC2 ESR1 ETS1 FANCA FANCL FAT1 FAT4 FBXW7 FGFR4 FUS GAB1 GNA11 GNAQ GNB1 GRIN2A GTSE1 JAK2 KAT6A KDM2B KDM6A KMT2B KMT2D KTN1 LRP1B MAPKAPK5 MED12 MEN1 MERTK MTOR MYH11 NBN NFATC2 NFE2L2 NFKB2 NIN NSD1 PCLO PCSK7 PDE4DIP PDGFRA PDS5B PER1 POLE PPP2R1A PREX2 PRKD1 PRKDC PTPRD RELN RET RNF43 ROS1 RPL5 RUNX1 RUNX1T1 SBDS SETD2 SF3B1 SLFN11 SLX4 SMARCA4 SMC1A SND1 SRSF2 STAG1 TET3 TRAF3 VAV1 WDR90 YAP1 ZBTB7A ZMYM3 ZNF521
Column: 41598_2021_98084_MOESM2_ESM.xlsx-Somatic_SNV_Primary_YUHS-Hugo_Symbol
Caption: Supplementary Information 2

Genes (120): ACTB ADGRA2 AFF3 AGO2 APC ARID1B ARID2 AXIN1 BAP1 BCOR BRCA1 BRCA2 BRD4 CACNA1D CDKN2A CIC CIITA CLP1 COL2A1 CUL3 CYLD CYP17A1 CYSLTR2 DICER1 DROSHA EIF1AX EP300 EPAS1 ERBB4 ERC1 ERCC2 ESR1 ETS1 EWSR1 FANCA FANCL FAT1 FAT4 FBXW7 FGFR2 FGFR4 FUS GAB1 GNA11 GNAQ GNB1 GPC3 GRIN2A GTSE1 JAK1 JAK2 KAT6A KBTBD4 KDM2B KDM6A KMT2B KMT2D KTN1 LCP1 LRP1B MAPKAPK5 MED12 MEN1 MERTK MN1 MTOR MYH11 NBN NCOA2 NFATC2 NFE2L2 NFKB2 NIN NSD1 PAG1 PAX7 PCLO PCSK7 PDE4DIP PDGFRA PDS5B PER1 PGR PLCB4 POLE PPP2R1A PPP2R2A PREX2 PRKD1 PRKDC PTK6 PTPRD QKI RAC2 RELN RET RNF43 ROS1 RPL5 RUNX1 RUNX1T1 SETD2 SF3B1 SLFN11 SLX4 SMARCA4 SMC1A SND1 SRSF2 STAG1 TET3 TRAF3 TYRO3 VAV1 WDR90 XRCC2 YAP1 ZBTB7A ZMYM3 ZNF521
Column: 41598_2021_98084_MOESM2_ESM.xlsx-Somatic_SNV_Primary_TCGA-Hugo_Symbol
Caption: Supplementary Information 2

Genes (92): ADGRA2 AFF3 AGO2 APC ARID1B ARID2 AXIN1 BAP1 BCOR BRCA1 BRCA2 BRD4 CACNA1D CIC CIITA COL2A1 CYLD CYSLTR2 DICER1 DROSHA EIF1AX EP300 EPAS1 ERBB4 ERC1 ERCC2 ESR1 EWSR1 FANCA FANCL FAT1 FAT4 FBXW7 FGFR2 GAB1 GNA11 GNAQ GNB1 GTSE1 JAK2 KAT6A KBTBD4 KDM2B KDM6A KMT2B KMT2D KTN1 LCP1 LRP1B MAPKAPK5 MED12 MEN1 MERTK MYH11 NBN NFATC2 NFE2L2 NIN NSD1 PCLO PCSK7 PDE4DIP PDS5B PGR POLE PPP2R1A PREX2 PRKD1 PRKDC PTK6 PTPRD RELN RET ROS1 RPL5 RUNX1 RUNX1T1 SBDS SETD2 SF3B1 SLFN11 SLX4 SMC1A SND1 SRSF2 STAG1 TET3 TRAF3 VAV1 WDR90 ZBTB7A ZNF521
Column: 41598_2021_98084_MOESM2_ESM.xlsx-Nonsynonymous_SNV_All_YUHS-Hugo_Symbol
Caption: Supplementary Information 2

Genes (6): BAP1 CYSLTR2 GNA11 GNAQ SF3B1 SLFN11
Column: 41598_2021_98084_MOESM2_ESM.xlsx-Oncodrive_Result_YUHS-Hugo_Symbol
Caption: Supplementary Information 2

Genes (10): CYSLTR2 EIF1AX FBXW7 GNA11 GNAQ KDM2B KMT2D RELN SF3B1 WDR90
Column: 41598_2021_98084_MOESM2_ESM.xlsx-Oncodrive_Result_TCGA-Hugo_Symbol
Caption: Supplementary Information 2

Paper: PMC8452742
